Paper: PMC4161026
Gene lists read by software from the paper's tables and supplementary files (Rummagene). Names were converted to human gene symbols, whatever the organism studied; row order is not kept.

Column: v1.xml-Table_4-Unnamed_4
Genes (11): NABP2, FGA, COL1A2, NBEAL2, TAMALIN, HOXD3, KRTAP5-11, COL11A2, DSG4, UMOD, HUWE1
